Paper: PMC6994619
Gene lists read by software from the paper's tables and supplementary files (Rummagene). Names were converted to human gene symbols, whatever the organism studied; row order is not kept.

Column: mmc1.docx-3-SASP_factor4
Genes (7): IL9 MMP9 MMP2 FGF2 MMP12 IL6 IL2
